Paper: PMC10024818
Source: Rummagene, which extracts columns of genes from supplementary tables. Genes are given as human symbols even where the study used another organism, and not in the table's order.

Column: NIHMS1870239-supplement-Supplement_for_Bio-instructive_hydrogel_expands_the_paracrine_potency_of_mesenchymal_stem_cells.docx-0-BMP-6
Caption: for each detected cytokine under the five categories. The subterms can be found in **supplementary figure 1**
Genes (215): CCL19, ITGB1BP2, CXCL6, ITGB2, IL4R, MMP12, PLAUR, IL17A, TNFRSF10B, SELP, AXIN1, CCL28, KLK6, SRC, CD244, AGRP, ICAM2, CCL11, MPO, TRRAP, CSF1, TNFRSF10A, TNFRSF9, AZU1, SELE, HSPG2, GDF15, SFTPD, NRTN, CXCL11, PI3, NGF, ANPEP, CCL17, DCN, ARTN, PRTN3, IL2, COL1A1, CD40, REN, PTX3, TNFRSF14, MMP7, VEGFA, IL17D, IL13, SELPLG, TNFRSF11A, HMOX1, GLO1, GDNF, ADM, PDCD1LG2, SPON1, CNTN1, NPPB, IL33, CDCP1, TREML2, IL36R, CCL20, IL2RB, RARRES2, GRN, FAS, TNFRSF1A, CCL13, PRSS8, PGF, CSTB, IL4, CCL7, SLAMF1, CD274, CCL2, IL16, TFF3, THPO, CD84, IL18, TNFRSF10C, LEP, PGLYRP1, TNFRSF13B, CX3CL1, TNFSF13B, IDUA, S100A12, CCL3, IL10, TNFSF11, CTSL, CPA1, IL1R1, CCL8, IL10RA, MERTK, VSIG2, LIFR, THBS2, NTF3, IL1R2, CCL16, FGF19, CXCL9, CCL15, ADA, PECAM1, SCGB3A2, TNFRSF1B, PAPPA, HAO1, MMP2, LTA, STK4, CPB1, OSM, SOD2, LPL, TSLP, DNER, IL17RA, FABP2, GP6, SORT1, PARP1, LTBR, MMP3, IKBKG, BOC, TNFRSF11B, CD163, ACE2, IL1RN, PCSK9, VEGFD, ALCAM, IL6, CCL23, CTSD, TIMP4, IGFBP7, EGFR, TF, CXCL1, PON3, IL17C, SLAMF7, SPON2, IL20RA, AMBP, RETN, IL6R, TNFSF10, KITLG, IL5, CXCL5, CHI3L1, CCL25, CDH5, CD5, MB, MEPE, CD4, CD93, ANGPT1, HGF, TNF, CASP3, CCL4, CCL24, ADAMTS13, TNFSF12, CXCL10, CEACAM8, TFPI, DLK1, MARCO, IL27, IL12B, DECR1, CD6, CTRC, CHIT1, CST5, CXCL8, AXL, XCL1, MMP9, HAVCR1, TGFA, CA5A, SULT1A1, EPHB4, IL7, PRSS27, SPP1, TNFSF14, IFNG, CD8A, IGFBP1, IL10RB, SERPINA12, STAMBP, FABP4, PRELP, TEK, CTSZ, MMP10, CD40LG, LIF, CXCL16, SIRT2, TGM2
